Paper: PMC12005284
Gene lists read by software from the paper's tables and supplementary files (Rummagene). Names were converted to human gene symbols, whatever the organism studied; row order is not kept.

Column: iyaf007.nxml-Table_1-Mammalian_ATG_homolog
Genes (6): MTMR3 ATG5 PRKN BECN1 MTOR VPS11
